Paper: PMC2942757
Source: Rummagene, which extracts columns of genes from supplementary tables. Genes are given as human symbols even where the study used another organism, and not in the table's order.

Column: v1.xml-Table_1-miRNA_reads
Genes (14): EFTUD2 ESYT3 MPL ATPAF1 FRS2 EGLN3 MDGA1 PMVK N4BP1 LYPD3 SPTBN1 MAN2C1 IGFBP4 DCTN4
